Gene lists read by software from the paper's tables and supplementary files (Rummagene). Names were converted to human gene symbols, whatever the organism studied; row order is not kept.

Genes (833): ABCA4, ABCB6, ABCC3, ABCE1, ACOT9, ACP2, ACP7, ACSS2, ACTBL2, ACTR2, ACTR3, ACY1, ADAM10, ADAM15, ADAM9, ADAMTS1, ADAMTS14, ADAMTS5, ADGRF4, ADGRL1, ADRA2B, ADSS2, AGPS, AIFM2, AKAP12, AKR1B10, ALCAM, ALDH1B1, ALDH1L2, AMIGO2, ANAPC15, ANAPC5, ANK1, ANKRD2, ANKS1B, ANP32A, ANPEP, ANXA1, ANXA2, ANXA8, APBA3, APLP1, APOL2, AREG, ARFGEF3, ARG2, ARGLU1, ARHGAP24, ARHGDIB, ARL4C, ARRDC1, ARTN, ASNS, ASS1, ASXL2, ATF4, ATG4D, ATP2B1, ATP6AP1, ATP6V0D2, ATP6V1B1, B3GNT5, B4GALNT1, B4GALNT2, BAHCC1, BBS9, BCAT1, BCCIP, BCL2L12, BCLAF1, BDH1, BICDL2, BIK, BIRC3, BMPER, BNIP2, BOLA2B, BPIFA2, BPNT2, BSDC1, BUB1B-PAK6, BUB3, BZW1, BZW2, C2CD3, C3, CABLES2, CACYBP, CALCB, CAND1, CAP1, CAPRIN1, CAST, CAV1, CAVIN2, CAVIN4, CCDC146, CCDC24, CCL28, CCN1, CCNC, CCNYL1, CCT4, CCT6A, CCT7, CD2AP, CD47, CDCA7, CDH1, CDH6, CDK6, CDKN2B, CDV3, CEBPZ, CENPS, CHAC1, CHD7, CHFR, CHML, CHORDC1, CHRDL1, CHRNA9, CILP, CLDN1, CLDN4, CLIC4, CLIC5, CLIP3, CLMN, CLN8, CNBP, COA7, COL12A1, COL14A1, COL17A1, COL8A1, COL9A2, COPS2, CORO2A, CP, CPA4, CPLANE1, CPSF2, CPT1A, CRHR1, CRIM1, CSDE1, CSNK2A1, CTNNBIP1, CTSL, CUL9, CXADR, CXCL1, CXCL8, CXorf49B, CYFIP2, CYGB, CYP1A1, CYP24A1, CYP2J2, CYP4F11, CYRIA, CYTH3, DAAM1, DAAM2, DBF4B, DCAF13, DCAF16, DCTPP1, DDX1, DDX18, DDX21, DDX3X, DDX47, DEK, DGCR8, DGKA, DGKH, DHFR, DHTKD1, DHX15, DHX32, DHX9, DKC1, DLX2, DMPK, DNASE2, DNM3, DOCK1, DOP1B, DPP4, DRC11, DSC2, DUS1L, DUSP4, DYNC2I2, DYRK2, ECT2, EDC3, EEF1A2, EEFSEC, EGR1, EHF, EID1, EIF1AX, EIF3B, EIF3CL, EIF3D, EIF3E, EIF3H, EIF4B, ELAC2, ELP3, EMG1, EMP1, ENAH, ENG, ENO1, EPHA1, ERO1A, ERP27, ERRFI1, ERVMER34-1, ETF1, ETS1, EWSR1, EZH2, F2R, F2RL2, F3, FABP5, FAM107A, FAM219A, FAM234A, FAM89B, FAP, FAR1, FAT3, FBL, FBN2, FBXL5, FBXO27, FDFT1, FEN1, FGFBP1, FHDC1, FHIP1B, FIGN, FLAD1, FMC1-LUC7L2, FN1, FNDC3B, FOXM1, FRYL, FSCN1, FTO, FYN, G3BP1, G3BP2, GABARAPL1, GABPA, GABRP, GALNT17, GART, GASK1B, GBA2, GCNT3, GCSH, GDF15, GDF6, GDI1, GDI2, GLUD1, GMPS, GNAQ, GOT1, GPNMB, GPRIN2, GPT2, GPX3, GPX8, GRB14, GREM1, GRHL3, GSTT1, GTF2A2, GTF3C4, GTPBP2, GUF1, H1-0, H1-10, H2BC21, H2BC4, H4C15, HAUS6, HCAR2, HES2, HID1, HIGD1A, HINT2, HKDC1, HLA-B, HLA-C, HNRNPDL, HNRNPF, HNRNPH2, HNRNPK, HPRT1, HS6ST1, HS6ST2, HSP90AA1, HSPA4, IDH1, IER3, IFNGR1, IGFBP3, IGFBP5, IGSF8, IKBKE, IKZF2, IL17RC, IL32, IL4I1, IL7R, INHBA, INO80B, INPP1, INPP4A, INPP4B, INPPL1, INTS13, INTS15, IPO11, IPO13, IPO5, IQGAP2, IRAG1, IRAK2, ITGAV, ITGB1, ITGB6, IVNS1ABP, KCNC3, KCNJ15, KCNJ5, KCNK2, KCNK6, KDM1A, KHNYN, KIAA0319, KIAA0319L, KIF2A, KIF6, KLF6, KLHL13, KLHL14, KLHL29, KLHL30, KLK5, KMO, KMT5B, KRT13, KRT16, KRT17, KRT23, KRT4, KRT5, KRT6A, KRT6B, KRT78, LAMA3, LAMC1, LAMC2, LAMP3, LARP6, LCN2, LGALS8, LGR4, LHPP, LIAS, LIPG, LIPT2, LMO7, LMTK3, LNP1, LOC124900275, LOC124902876, LOC124905558, LOX, LOXL2, LOXL4, LPCAT1, LRIG3, LRP10, LRP11, LRPPRC, LRRC14, LRRC28, LRRFIP2, LSS, LTBP1, LTN1, MAB21L3, MACC1, MAF1, MAGED4, MAN2B2, MANSC1, MAP2, MAP3K10, MAPK13, MAPK3, MAPRE3, MARCHF8, MARCHF9, MATR3, MCM3, MCM7, MCOLN1, MCRIP1, MCU, ME1, MECOM, MFAP5, MFHAS1, MFN1, MGAT3, MIER1, MME, MMP1, MMP10, MMP14, MMP7, MNMIP1, MOB4, MOCOS, MOGS, MORF4L1, MPRIP, MRPL30, MRPL55, MRPS18B, MTAP, MTHFR, MTIF2, MTREX, MTRR, MTX1, MVB12A, MYO10, MYO1D, MYPN, NAA15, NAA50, NAB2, NAE1, NAGK, NAMPT, NAP1L1, NBPF1, NCAM1, NCOA4, NDRG1, NDUFV1, NECAB3, NECTIN2, NEU1, NEURL3, NFE2L3, NIBAN1, NID2, NIFK, NIN, NLE1, NMD3, NME1, NNMT, NOMO3, NOP56, NPM1, NQO1, NR1H3, NRG1, NRIP1, NRP2, NSFL1C, NUDCD1, NUDT21, NUFIP2, NUP210, NYAP2, OCIAD2, OGDH, OLFML2A, OS9, OSBPL11, OVOL1, PADI1, PAICS, PAK2, PALM2AKAP2, PAPOLA, PARD3, PARP14, PAWR, PCK2, PDE6D, PDZK1, PEG10, PELO, PEX1, PFKFB4, PFN2, PGK1, PHF19, PHGDH, PHKA1, PIM3, PIP5KL1, PIR, PITPNM1, PKN2, PKN3, PKP4, PLAGL1, PLBD1, PLCD1, PLD3, PLEKHA2, PLEKHA4, PLK2, PLPP3, PLXDC2, PMPCA, PNPLA2, PODXL, POLA1, POLR1B, PPA1, PPAT, PPID, PPP1CB, PPP2R2A, PPP3R1, PRAME, PRKAG2, PRKAR2B, PRKCI, PRKDC, PROM1, PROS1, PROSER2, PRP4K, PRPF19, PRPF38A, PRPS2, PRSS8, PSAT1, PSMA2, PTGES3, PTP4A1, PTPN18, PTPRM, PTPRR, PTRHD1, PTX3, QPCT, RAB11A, RAB13, RAB15, RAD18, RAI14, RALGAPA1, RAP1B, RARS1, RBM12, RBM25, RBM26, RBMX, RBMXL1, RERGL, RETSAT, RFC3, RGL3, RGP1, RHEX, RIF1, RIPK4, RLIM, RMND5B, RND3, RNF144B, RNF145, RNF150, RNF187, RNPEP, ROR1, RPF2, RPL22, RPS6KA2, RPS6KA3, RSL24D1, RUSC1, S100A2, S100A4, S100A9, SAR1A, SARS1, SCAF11, SCPEP1, SDC2, SECTM1, SEL1L3, SEPTIN2, SERBP1, SERPINA3, SERPINA5, SERPINB5, SERPINB6, SERPINB7, SERPINE2, SERTAD1, SF3B3, SFPQ, SFRP1, SGPL1, SGPP2, SH3TC2, SHMT2, SHROOM1, SIL1, SIM1, SINHCAF, SIX4, SLC12A2, SLC12A3, SLC12A6, SLC16A1, SLC16A9, SLC1A1, SLC1A4, SLC26A2, SLC26A7, SLC2A11, SLC2A12, SLC2A4RG, SLC30A4, SLC34A3, SLC35F2, SLC36A1, SLC37A1, SLC39A10, SLC39A6, SLC3A2, SLC44A3, SLC4A3, SLC4A7, SLC50A1, SLC6A9, SLC7A11, SLC7A5, SLC9D1, SLMAP, SMAD3, SMARCC1, SMG1, SMIM14, SMPD1, SMS, SMURF2, SOCS7, SORD, SORT1, SPARC, SPCS3, SPEG, SPINT1, SPOPL, SRP72, SRSF1, SSC4D, SSR3, SSX2B, ST6GAL2, ST6GALNAC2, STAG2, STAT2, STEAP4, STK40, STXBP1, SULT1E1, SULT2B1, SUMO1, SUMO2, SUZ12, SYNCRIP, TACC1, TACSTD2, TAF1A, TAP1, TAP2, TATDN1, TBC1D3H, TBL1XR1, TCERG1, TCF19, TCIM, TCP1, TESK2, TEX15, TFAM, TFE3, TFRC, TGFB1, TGFBI, TGFBR2, TGM2, TGOLN2, THAP12, THBS1, THEMIS2, THSD4, TIAM2, TINCR, TLL2, TM7SF2, TM9SF2, TMEM100, TMEM123, TMEM178A, TMEM178B, TMEM268, TMEM273, TMEM45B, TMEM47, TMX1, TNFAIP2, TNFAIP3, TNFSF10, TNS3, TOMM70, TOR1A, TP53I13, TP53I3, TP53INP1, TP63, TPD52-MRPS28, TRAP1, TRAPPC9, TRIB3, TRIM16, TRIM55, TRIM62, TRIOBP, TRMT10C, TRO, TSLIG3B, TSPAN2, TTC39B, TUBA1A, TULP3, TVP23C-CDRT4, TXNIP, TYW3, UBALD2, UBE2M, UBR5, UBXN8, UCHL1, UGCG, UHMK1, ULK1, UNC119, UNC13B, UNC5C, UQCR10, USP35, USP46, UTP18, UTP23, UTP4, VAMP1, VAMP2, VAT1, VDAC1, VEGFA, VIM, VIRMA, VMA22, VPS26A, VPS8, WARS1, WBP1, WBP1L, WDR3, WDR35, WDR43, WDTC1, WHRN, WIPI1, WWP1, XDH, XKR8, XPO1, XRN2, YES1, YPEL5, YTHDF3, YWHAQ, ZBED3, ZBTB2, ZC3H12A, ZC3HC1, ZDHHC13, ZDHHC24, ZER1, ZFHX4, ZFR, ZKSCAN7, ZMAT2, ZMYND8, ZNF146, ZNF207, ZNF248, ZNF326, ZNF33A, ZNF358, ZNF587B, ZNF860, ZRANB2, ZSWIM8, ZXDC, ZYG11B
Column: 12916_2026_5183_MOESM3_ESM.xlsx-OVCAR3_WRG_Col1_Vs_Col1-Unnamed_1

Genes (6): ARRDC3, FUT1, HHIP, KRT81, MT2A, ZBED2
Column: 12916_2026_5183_MOESM4_ESM.pdf-3-Unnamed_5; 12916_2026_5183_MOESM4_ESM.pdf-19-Unnamed_5

Paper: PMC13721643
